Paper: PMC10969826
Gene lists read by software from the paper's tables and supplementary files (Rummagene). Names were converted to human gene symbols, whatever the organism studied; row order is not kept.

Column: ijms-25-03123.nxml-Table_1-Gene
Genes (6): PIM3, IL17A, PIM2, PIM1, GAPDH, IL6
